Source: Rummagene, which extracts columns of genes from supplementary tables. Genes are given as human symbols even where the study used another organism, and not in the table's order.

Genes (6): C2, C3, C4A, C5, C6, C7
Column: 41598_2025_Article_22310.nxml-Table_7-Unnamed_0; 41598_2025_Article_22310.nxml-Table_8-Unnamed_0

Genes (5): C2, C3, C4A, C5, C6
Column: 41598_2025_Article_22310.nxml-Table_9-Unnamed_0; 41598_2025_Article_22310.nxml-Table_10-Unnamed_0

Paper: PMC12583518
